Paper: PMC2896070
Gene lists read by software from the paper's tables and supplementary files (Rummagene). Names were converted to human gene symbols, whatever the organism studied; row order is not kept.

Column: v1.xml-Table_1-CESgene
Genes (5): CES5A CES3 CES1 CES4A CES2
